Source: Rummagene, which extracts columns of genes from supplementary tables. Genes are given as human symbols even where the study used another organism, and not in the table's order.

Genes (8): ARMC12 CLPSL1 CLPSL2 FKBP5 DEF6 TULP1 LHFPL5 CLPS
Column: Data_Sheet_1.docx-4-a_rs1360780_interacting_genes_via_chromatin_loop
Caption: layer of the esophagus (p = 6.95 × 10−5), with the second strongest correlation (**Supplementary Table S6**)  Click here for additional data file

Genes (28): TEAD3 SCUBE3 KCTD20 PPARD SRPK1 ARMC12 ETV7 MAPK14 FKBP5 PNPLA1 DEF6 BNIP5 TCP11 TULP1 MAPK13 SLC26A8 CLPS SNRPC ANKS1A RPL10A FANCE STK38 PXT1 ZNF76 BRPF3 SRSF3 BLTP3A CLPSL2
Column: Table_1.XLSX-rs1360780-Table_S6_Gene_expression_correlations_of_four_FKBP5_SNPs_from_Ensembl_data
Caption: listed in Table 2. The genotype frequencies of all variants were in Hardy–Weinberg equilibrium (**Supplementary Figure S1**)  Click here for additional data file

Genes (30): BLTP3A MAPK13 ILRUN PNPLA1 MAPK14 CLPSL2 KCTD20 ZNF76 ANKS1A SCUBE3 SNRPC STK38 PPARD FANCE TCP11 TULP1 BRPF3 DEF6 SLC26A8 TEAD3 RPL10A ARMC12 ETV7 SRPK1 LHFPL5 FKBP5 PXT1 SRSF3 BNIP5 CLPS
Column: Table_1.XLSX-rs1360780-Unnamed_1
Caption: listed in Table 2. The genotype frequencies of all variants were in Hardy–Weinberg equilibrium (**Supplementary Figure S1**)  Click here for additional data file

Genes (30): LHFPL5 TEAD3 CLPS SCUBE3 ZNF76 CLPSL1 ANKS1A SLC26A8 TCP11 RPL10A CLPSL2 KCTD20 BNIP5 DEF6 PNPLA1 MAPK14 STK38 TULP1 FANCE BRPF3 PPARD BLTP3A TAF11 FKBP5 SNRPC SRPK1 MAPK13 ARMC12 PXT1 ETV7
Column: Table_1.XLSX-rs3800373-Table_S6_Gene_expression_correlations_of_four_FKBP5_SNPs_from_Ensembl_data; Table_1.XLSX-gene_list-rs3800373
Caption: listed in Table 2. The genotype frequencies of all variants were in Hardy–Weinberg equilibrium (**Supplementary Figure S1**)  Click here for additional data file

Genes (31): BRPF3 FANCE CLPSL2 MAPK14 DEF6 RPL10A CLPS ILRUN SNRPC ANKS1A SRPK1 SCUBE3 TAF11 TEAD3 LHFPL5 TCP11 TULP1 BLTP3A SLC26A8 MAPK13 PPARD ETV7 KCTD20 STK38 ZNF76 CLPSL1 PNPLA1 ARMC12 FKBP5 PXT1 BNIP5
Column: Table_1.XLSX-rs3800373-Unnamed_1
Caption: listed in Table 2. The genotype frequencies of all variants were in Hardy–Weinberg equilibrium (**Supplementary Figure S1**)  Click here for additional data file

Genes (31): RPL10A PPARD SRSF3 SCUBE3 ZNF76 KCTD20 MAPK13 SNRPC PNPLA1 BNIP5 LHFPL5 SLC26A8 ETV7 ILRUN BLTP3A CLPSL1 FKBP5 STK38 ARMC12 PXT1 TULP1 MAPK14 ANKS1A BRPF3 CLPS DEF6 TCP11 CLPSL2 FANCE TEAD3 SRPK1
Column: Table_1.XLSX-rs9296158-Table_S6_Gene_expression_correlations_of_four_FKBP5_SNPs_from_Ensembl_data; Table_1.XLSX-rs9296158-Unnamed_1; Table_1.XLSX-gene_list-rs9296158
Caption: listed in Table 2. The genotype frequencies of all variants were in Hardy–Weinberg equilibrium (**Supplementary Figure S1**)  Click here for additional data file

Genes (32): PNPLA1 ZNF76 STK38 BRPF3 CDKN1A SLC26A8 MAPK13 SCUBE3 KCTD20 PPARD SRPK1 RPL10A CLPSL1 CLPS MAPK14 TULP1 ETV7 PXT1 FKBP5 ANKS1A ILRUN TEAD3 SNRPC TCP11 DEF6 FANCE BLTP3A BNIP5 SRSF3 TAF11 CLPSL2 ARMC12
Column: Table_1.XLSX-rs9470080-Table_S6_Gene_expression_correlations_of_four_FKBP5_SNPs_from_Ensembl_data; Table_1.XLSX-gene_list-rs9470080
Caption: listed in Table 2. The genotype frequencies of all variants were in Hardy–Weinberg equilibrium (**Supplementary Figure S1**)  Click here for additional data file

Genes (33): FANCE ARMC12 TEAD3 SLC26A8 LHFPL5 PNPLA1 BNIP5 MAPK13 BLTP3A TCP11 FKBP5 ILRUN PPARD SCUBE3 SRPK1 PXT1 KCTD20 TULP1 ZNF76 DEF6 SRSF3 ETV7 TAF11 ANKS1A CDKN1A CLPSL1 RPL10A STK38 CLPS SNRPC BRPF3 MAPK14 CLPSL2
Column: Table_1.XLSX-rs9470080-Unnamed_1
Caption: listed in Table 2. The genotype frequencies of all variants were in Hardy–Weinberg equilibrium (**Supplementary Figure S1**)  Click here for additional data file

Genes (27): BNIP5 BLTP3A PNPLA1 CLPS ZNF76 ANKS1A FANCE DEF6 KCTD20 ETV7 ARMC12 SCUBE3 SRPK1 PPARD BRPF3 TULP1 SLC26A8 CLPSL2 TCP11 FKBP5 MAPK14 RPL10A PXT1 MAPK13 SNRPC TEAD3 STK38
Column: Table_1.XLSX-gene_list-rs1360780
Caption: listed in Table 2. The genotype frequencies of all variants were in Hardy–Weinberg equilibrium (**Supplementary Figure S1**)  Click here for additional data file

Paper: PMC10233201
